Paper: PMC12662739
Gene lists read by software from the paper's tables and supplementary files (Rummagene). Names were converted to human gene symbols, whatever the organism studied; row order is not kept.

Column: v1.xml-Table_2-Inflammatory_Marker_Symbol
Genes (5): ERBB3, LAMA4, LTA, TNFRSF4, TNFSF10

Column: v1.xml-Table_3-Inflammatory_Marker_Symbol
Genes (27): AGRN, AGRP, ANGPTL2, B4GALT1, CKAP4, CLEC4A, CNTNAP2, COL9A1, CRLF1, CSF1, CXCL10, FLT3LG, GZMA, GZMB, IFNG, IL10RB, ITM2A, LAIR1, LGALS9, LTBR, MMP10, NCR1, PSIP1, SIGLEC1, TNF, TNFRSF11B, VEGFA
